Gene lists read by software from the paper's tables and supplementary files (Rummagene). Names were converted to human gene symbols, whatever the organism studied; row order is not kept.

Genes (6): PRPF40B, SF1, SF3A1, SF3B1, SRSF1, SRSF2
Column: oncotarget-06-37750.nxml--Gene
Caption: population, we detected the genotyping of 17 tagSNPs in six candidate genes. Three SNPs (rs11**2**)  Effects of 14 tag SNPs from eight RNA splicing-related genes on PC risk in the screening populationPRPF40BSF1SF3A1SF3B1SRSF1SRSF2

Paper: PMC4741962
